Source: Rummagene, which extracts columns of genes from supplementary tables. Genes are given as human symbols even where the study used another organism, and not in the table's order.

Genes (15): CCL2, CCL23, CCL3, CCL5, CCL7, CCL8, CXCL1, CXCL2, CXCL3, CXCL5, CXCL6, CXCL8, GAPDH, PLK4, PPBP
Column: fonc-12-1055371.nxml--Gene
Caption: was performed. All reactions were performed in duplicate. The primer sequences were shown in **Table 1**  Primers sequence used in the articlePLK4GAPDHCXCL1CXCL2CXCL3CXCL5CXCL6CXCL7CXCL8CCL2CCL3CCL5CCL7CCL8CCL23

Paper: PMC9815703
